Paper: PMC3662973
Gene lists read by software from the paper's tables and supplementary files (Rummagene). Names were converted to human gene symbols, whatever the organism studied; row order is not kept.

Column: fimmu-04-00109.nxml--TLRs
Caption: representative PRR family, and different members in this family react with specific PAMPs (Table **1**)  PAMPs recognized by the toll-like receptors (TLRs)TLR1/2TLR2TLR3TLR4TLR5TLR6/2TLR7TLR8TLR9
Genes (7): TLR2 TLR3 TLR4 TLR5 TLR7 TLR8 TLR9
